Paper: PMC3783656
Source: Rummagene, which extracts columns of genes from supplementary tables. Genes are given as human symbols even where the study used another organism, and not in the table's order.

Column: v1.xml-Table_5-Target
Genes (22): PDGFRB, FLT3, SGK1, BMP2K, TAOK2, TAOK3, CDK18, CDK14, NLK, MELK, MYLK4, LATS2, CDK15, CDK13, PRKCQ, ROCK2, RIOK3, CSNK1A1L, MARK2, CDK7, CSNK1A1, MAST1
